Paper: PMC10098086
Gene lists read by software from the paper's tables and supplementary files (Rummagene). Names were converted to human gene symbols, whatever the organism studied; row order is not kept.

Column: fbioe-11-1171360.nxml--Primer
Caption: was used as internal control. The primers used in this study are listed in **Table 1**  Sequences of primers for qRT-PCRGAPDHCOL1A1TNCMMP-3MMP-13
Genes (5): COL1A1, GAPDH, MMP13, MMP3, TNC
